Paper: PMC10965996
Source: Rummagene, which extracts columns of genes from supplementary tables. Genes are given as human symbols even where the study used another organism, and not in the table's order.

Column: 41467_2024_47041_MOESM1_ESM.pdf-3-Gene
Genes (5): MARCHF6 RNF139 SYVN1 UBE2G2 RNF145
